Paper: PMC7606890
Source: Rummagene, which extracts columns of genes from supplementary tables. Genes are given as human symbols even where the study used another organism, and not in the table's order.

Column: Data_Sheet_1.xlsx-Supplementary_Table_S1-Unnamed_2
Caption: reviewing all current BMI-related studies in Asian cohorts (Table 1), we found 92 loci (**Supplementary Table S1**)  Click here for additional data file
Genes (50): MAP2K5, MTCH2, GBE1, PSME4, ZZZ3, MAF, TNNI3K, NT5C2, FTO, TFAP2B, HNF4G, CCDC171, NRXN3, RPL27A, BDNF, NUDT3, ADCY9, HS6ST3, TMEM160, CCK, TCF7L2, TOMM40, PAX5, KLF9, GNPDA2, NTRK2, FAIM2, ITIH4, SDCCAG8, MTIF3, RPTOR, NPC1, HOXB5, FANCL, KCTD15, ZNF608, RASA2, SH2B1, NEGR1, SREBF2, MC4R, PTBP2, CDKAL1, ZNF169, MSRA, TMEM18, HSD17B12, LINGO2, SEC16B, PRL
